Source: Rummagene, which extracts columns of genes from supplementary tables. Genes are given as human symbols even where the study used another organism, and not in the table's order.

Genes (149): ACP3, ACSBG1, ACVR2A, ACY3, ADGRA3, AIPL1, AMDHD1, ANKRD6, ARHGEF5, ARNT2, ART4, ATP2B2, AXIN2, BBOF1, BEGAIN, BFSP2, BNIP5, BRWD1, CACNA1E, CACNA2D1, CCDC62, CHAF1B, CLEC4F, CMTM8, COL23A1, COL27A1, COL5A3, COXFA4L3, CPM, CXCR1, DCLK2, DDC, DLX1, DNASE1L3, DOCK9, DST, DYRK1A, EGFL7, ENDOU, EPCAM, EPG5, ERG, ESAM, ETHE1, ETS2, FAM167A, FAM78B, FCRL6, FGF13, FHOD3, FZD6, GASK1A, GIMAP4, GIMAP8, GPR174, HAAO, HDAC11, HEMGN, HIVEP3, HLCS, HMGCLL1, HMGN1, IFI44, IL20RB, IL2RA, IL33, INSM1, IPCEF1, JHY, KBTBD11, KCNB1, KIAA1958, KIF17, LGALSL, LGR5, LPCAT2, LRCH2, MAGI1, MAP7, MGST2, MID1, MMP16, MORC3, MPZL2, MYLK, MYOM2, NID2, NKD2, NKG7, NRXN1, PCDH11X, PCDH17, PCDH9, PCDHB15, PCDHB8, PCP4, PCYT1B, PGR, PIGP, PIPOX, PLOD2, PRDM16, PRG3, PRKAA2, PSMG1, PTPN14, PXDN, PYGM, RAPGEF4, RBM44, RDH10, RELN, RET, RFLNB, ROGDI, SCARF1, SCN4B, SFRP5, SH2D5, SLC17A8, SLC6A12, SLC6A19, SLCO5A1, SOX13, SPO11, STAT4, STC2, STON1, STOX2, SYTL4, TDRD9, TET1, TGFB3, TMC5, TMEM121, TMEM132E, TMEM255A, TMEM40, TMEM59L, TMEM91, TNIK, TSACC, TSPAN6, TTC3, UBXN11, VIPR1, VPS26C, ZNF286A, ZNF354B
Column: NIHMS575620-supplement-11.xlsx-S1A_UP_in_Ts1Rhr-Supplementary_Table_1A_Genes_most_differentially_upregulated_in_Ts1Rhr_as_compared_to_wild-type_B_cells
Caption: transcriptional “Ts1Rhr gene set” of the 150 most differentially expressed genes compared to wild-type (**Supplementary Table 1A–B**)

Genes (147): ACOD1, ADAMTS2, ADGRG5, ADGRG6, AEBP1, AK1, AMOTL2, ANK3, ANTXR1, ARG1, ATOH8, BCAR1, BGN, BMP1, CADM1, CALD1, CAVIN1, CCDC141, CCDC80, CCN1, CCN2, CCND1, CD300E, CHN2, CLU, COL12A1, COL18A1, COL1A2, COL2A1, COL3A1, COL4A1, COL4A2, COL5A1, COL6A1, COL6A2, COL8A1, CTTN, CXCL12, CXCL14, CYP1B1, DCLK1, DDR2, DGKG, DLC1, DLG5, EDNRB, EML1, ENAH, ENPP2, EOMES, EPDR1, EPHB2, ERBB2, F2RL2, FARP1, FAT1, FERMT2, FFAR2, FGF7, FHL2, FN1, FOS, FOSB, FOSL1, FSCN1, GALNT9, GHR, GLIS2, GPC6, GPR4, GPX8, GREB1, GREM1, HMGA2, HOXB4, HSPG2, HTR2A, HTR7, ID1, IGSF11, IL18RAP, KDELR3, LAMA3, LAMB1, LGR6, LOXL1, LTBP1, LTBP2, MAMLD1, MGP, MRC2, MSRB3, MYLK2, NFATC2, NID1, NPR2, NRG1, OLFM1, OLFML3, PARVA, PCDH7, PCOLCE, PDGFRB, PENK, PGM5, PLA2G2E, PLCD1, PLIN4, PRRX1, PTGFRN, RADX, RBFOX2, RGS1, RHOBTB3, RTN4RL2, SARDH, SDC2, SEMA3C, SERPINE1, SERPINE2, SERPING1, SERPINH1, SFRP1, SFRP2, SHISA2, SLC16A14, SMAD6, SOD3, SPARC, SRPX2, ST8SIA1, STEAP2, SYT13, TGFB1I1, THY1, TMEM119, TMEM158, TNC, TNFSF13, TNS2, TPBG, TPH1, UNC5B, VCAM1, VGLL3, VSIG8, WWTR1
Column: NIHMS575620-supplement-11.xlsx-S1B_DOWN_in_Ts1Rhr-Supplementary_Table_1B_Genes_most_differentially_downregulated_in_Ts1Rhr_as_compared_to_wild-type_B_cells
Caption: transcriptional “Ts1Rhr gene set” of the 150 most differentially expressed genes compared to wild-type (**Supplementary Table 1A–B**)

Genes (100): ADCYAP1, ADGRB3, ADRA1A, ALOX12, ALOX12B, ALOX15, ATP2B2, B3GALT5, BHMT2, C14orf39, CACNA1E, CALB1, CARTPT, CDH8, CHGB, CNTN4, CPLX2, CWH43, CYP24A1, DCC, DCLK3, DLEU7, DMGDH, DMRT1, DPP10, DPYS, DSCAM, ELAVL2, EPHA6, FEZF2, FGF12, FOXD3, GABRA5, GABRG3, GAD1, GATA5, GNG13, GRIA2, GRIK3, GRIN2A, GRP, HCN1, HOXD4, ID1, IGFBPL1, INSM1, IRF6, JHY, KCNA7, KCNB1, KCNC1, KCNH7, KCNJ10, KCNS2, KCNV1, KL, LHFPL5, LIN28A, LRAT, LRFN5, NELL1, NEUROD1, NHLH2, NKX2-1, NKX2-3, NPY5R, NXPH1, OLIG3, ONECUT2, OTP, PAQR5, POU2F3, POU4F3, PRLR, QRFPR, RAPGEF4, RIMKLA, RYR2, SCN8A, SERTM1, SEZ6L, SHISA6, SIX3, SLC34A2, SLC35F3, SLC6A1, SLC6A11, SLC6A2, SNAP25, SORCS3, SOX18, SRD5A2, ST8SIA3, TACR1, TBX20, TCF21, TFAP2B, TTC22, VSTM2A, ZBTB8B
Column: NIHMS575620-supplement-11.xlsx-S1F_Top_100_SUZ12_H3K27me3-Unnamed_4
Caption: transcriptional “Ts1Rhr gene set” of the 150 most differentially expressed genes compared to wild-type (**Supplementary Table 1A–B**)

Genes (73): ATP2B2, BNC1, BNC2, C6orf132, CA10, CALCR, CARTPT, CBLN4, CDH8, CNTN2, COL14A1, DMRT1, DMRT2, DPP10, FEZF2, FGF14, FOXD3, GABRA5, GABRG3, GALNT13, GHSR, GPR37, GRIK3, GRM7, HCN1, HOXA13, HOXB8, HOXC9, HOXD10, ID1, IGFBPL1, ISL1, KCNA7, KCNS2, LHX8, LIN28A, LIPG, LRAT, LRFN5, NELL1, NKX2-1, NKX2-3, NPAS2, NXPH2, OVOL2, PAPPA, PAX3, PGR, PHLDA2, PITX1, POU2F3, POU4F3, PRDM16, PYY, RYR2, SCN4B, SCNN1G, SFRP1, SHISA6, SIM1, SIM2, SLC22A3, SLC38A4, SORCS3, SOX18, SP8, ST8SIA3, TBX3, TDRP, TFAP2B, TP73, TRPC6, VSX1
Column: NIHMS575620-supplement-11.xlsx-S1F_Top_100_SUZ12_H3K27me3-Unnamed_8
Caption: transcriptional “Ts1Rhr gene set” of the 150 most differentially expressed genes compared to wild-type (**Supplementary Table 1A–B**)

Paper: PMC4040006
